Paper: PMC11258886
Gene lists read by software from the paper's tables and supplementary files (Rummagene). Names were converted to human gene symbols, whatever the organism studied; row order is not kept.

Column: JCMM-28-e18557.nxml-TABLE_2-Gene
Genes (18): TARDBP, CASP8, SQSTM1, DIABLO, CDKN2A, RNF31, DNMT1, TERT, CFLAR, FADD, SIRT1, STAT3, ITPK1, FAS, TNF, HSPA4, TNFRSF1A, FASLG

Column: JCMM-28-e18557-s001.docx-0-Genes
Genes (67): BNIP3, BCL2L11, BACH2, GATA3, FASLG, CYLD, BCL2, TNFSF10, RIPK3, TNFRSF1A, RIGI, TNFRSF21, PLK1, STUB1, HSP90AA1, LEF1, HDAC9, RNF31, ZBP1, EGFR, CDKN2A, IDH1, OTULIN, SQSTM1, IPMK, ALK, IDH2, TNF, APP, TLR3, TSC1, SIRT2, MPG, ID1, BRAF, TRAF2, TNFRSF1B, DNMT1, TERT, MYCN, ITPK1, ATRX, MYC, FAS, TRIM11, SIRT3, MLKL, AXL, CFLAR, PANX1, MAPK8, DIABLO, HAT1, MAP3K7, TARDBP, CASP8, CD40, USP22, FADD, HSPA4, SPATA2, FLT3, KLF9, SLC39A7, STAT3, SIRT1, RIPK1
